Paper: PMC3407732
Gene lists read by software from the paper's tables and supplementary files (Rummagene). Names were converted to human gene symbols, whatever the organism studied; row order is not kept.

Column: 1758-5996-4-32.nxml--Gene
Caption: and 280 nm. First-strand cDNA was synthesized from total RNA using a PrimeScript II **1**  Primers used for QPCRAMPKAkt2CD36CD68FASHMGCRIRS2LDLRLPLLXRαMAC1MMP3PPARγSCD-1SREBP1cSREBP2
Genes (9): CD36, CD68, FAS, HMGCR, IRS2, LDLR, LPL, MMP3, SREBF2
